Gene lists read by software from the paper's tables and supplementary files (Rummagene). Names were converted to human gene symbols, whatever the organism studied; row order is not kept.

Genes (6): BMP6 KCNK3 NFASC OLFM1 PEG3 TNXB
Column: crc-25-0186_supplementary_figure_s7_suppsf7.pdf-0-Unnamed_0; crc-25-0186_supplementary_figure_s7_suppsf7.pdf-1-Unnamed_0

Paper: PMC12711631
